Source: Rummagene, which extracts columns of genes from supplementary tables. Genes are given as human symbols even where the study used another organism, and not in the table's order.

Genes (958): AAGAB ABCA13 ABCA4 ABCA9 ABHD11 ABHD16A ABLIM2 ABTB1 ABTB2 ACACB ACAD8 ACAD9 ACOT7 ACOX3 ACSF3 ACSL6 ACVR1B ADAM15 ADAM17 ADAMTS14 ADAMTS9 ADAMTSL3 ADARB1 ADARB2 ADCK1 ADCY2 ADCY3 ADCY7 ADGRA1 ADGRA2 ADGRB3 ADGRD1 ADGRF5 ADGRG5 ADORA2A ADPRHL1 ADRA2C AFAP1 AFDN AFG1L AGAP1 AGFG2 AGMO AGPAT3 AGPAT4 AGRN AIFM3 AIRE AK8 AKAP13 ALDH1L1 ALK ALPK2 AMPD2 AMZ1 ANGPTL8 ANKRD10 ANKRD23 ANKRD39 ANKRD9 ANKS6 ANO1 ANP32A AP1B1 AP2A2 AP4B1 APBA1 APBA2 ARHGAP29 ARHGAP30 ARHGEF10 ARHGEF10L ARHGEF3 ARHGEF5 ARHGEF7 ARRB1 ARSG ASAP1 ASAP2 ASB1 ASB2 ASCC2 ASIC2 ASPG ASTN1 ATP11A ATP13A2 ATP2B2 ATP8B2 ATP9A AXIN1 AXIN2 B3GAT1 B3GLCT BAIAP2 BAK1 BAZ2B BBOX1 BCAR3 BCL11A BCL11B BCR BEGAIN BICRA BRD1 BRD3 BRD9 BRF1 BSN BSND BTBD17 BTBD9 C1GALT1 C2CD2 CABIN1 CABP7 CACNA1B CACNA1C CACNA1H CACNA2D3 CACNG4 CACNG5 CACNG8 CALY CAPN15 CARD11 CARMIL1 CARS1 CARS2 CASKIN1 CAST CBR3 CBR4 CBS CCDC102A CCDC116 CCDC154 CCDC171 CCDC85C CCDC88C CCHCR1 CCR9 CD226 CD8B CDC42BPB CDC42EP4 CDC45 CDH20 CDH23 CDK18 CDSN CDYL CELA3B CELF4 CELSR1 CEP164 CERK CERS4 CFAP157 CHAF1B CHAT CHCHD6 CHD6 CHGA CHST12 CHST13 CHST15 CHST4 CHST8 CIAO3 CIITA CIMAP1C CIT CLDN5 CLIC5 CLIP2 CLMN CLPTM1L CLSTN2 CLTB CMIP CNGA3 CNNM2 COL26A1 COL2A1 COL4A1 COL6A2 COL6A3 COLGALT1 COPG1 COQ8A CORO2B CPLX4 CPNE2 CPNE5 CRACDL CRACR2A CRAMP1 CRIM1 CRIP1 CRKL CSGALNACT1 CSMD2 CSNK1D CSPG4 CTBP1 CTBP2 CTIF CTNND2 CTSD CUL4A CUX2 CX3CL1 CYTH3 D2HGDH DAB2IP DAGLA DAPK2 DCDC2 DCDC2C DCLK2 DDR1 DEGS2 DENND1B DEPDC5 DEUP1 DGCR2 DGKZ DHCR7 DHODH DHX37 DHX8 DIAPH3 DIP2A DIP2C DIS3L2 DISC1 DLG2 DNAAF5 DNAH1 DNAH17 DNAJB6 DOCK1 DOK2 DOK5 DOP1B DOT1L DPP6 DPYS DSCAM DSCAML1 DSP DYNC1I1 EBF3 EDF1 EDN2 EDN3 EEFSEC EFHC1 EIF4E3 EIF4EBP1 ELFN1 ELN EML1 EML6 EN2 ENTPD8 EP300 EP400 EPHB1 EPHB2 EPHX1 EPN2 EPS15L1 ERAP2 ERC2 ERCC6 ESRRB EVC2 EYA2 FAM131C FAM181A FAM20C FAM222A FAM234A FAM53B FANK1 FARP2 FARS2 FBLN2 FBN3 FBXL18 FBXO15 FBXO42 FBXW7 FBXW8 FCN1 FER FFAR3 FGD5 FGFR3 FGFRL1 FHOD3 FMN1 FOCAD FOXK1 FOXN3 FOXN4 FOXQ1 FRK FRMD1 FRMD4B FTCD FYCO1 FYN GABBR1 GABBR2 GADD45G GAL GAL3ST1 GALNT17 GALNT2 GALNT7 GALNTL5 GBGT1 GGA3 GGT1 GGT5 GHR GID4 GLB1L2 GLG1 GLT1D1 GMDS GMEB2 GMPS GNA11 GNA12 GNB1L GNG7 GOLGA2 GPC1 GPR146 GPR158 GPR31 GPRC5C GPRIN3 GRAMD1B GRAMD4 GRB10 GRIA3 GRID1 GRIN2B GRIN3B GRIP2 GRK5 GRM4 GRM8 GRWD1 GSE1 GTF2IRD1 GTSE1 H1-10 HACL2 HCFC1 HCRTR1 HDAC4 HEYL HIC2 HID1 HIP1R HIRA HIVEP3 HMCES HMGA1 HMGXB4 HMOX2 HMX1 HOXB9 HS6ST1 HSPG2 IAH1 IFI30 IFT122 IFT54 IGF1R IGF2 IGF2R IGFN1 IGSF21 IGSF3 IKBKB IKBKE IL10RB IL22RA1 IL2RB IL4R INPP5A INS INSYN1 INTS8 IPO9 IQCE IQSEC1 IQSEC3 IRF4 IRF8 ISG20 ITGAE ITGB2 ITGB5 ITPK1 JADE1 JAG2 JRK KANSL1 KAT2B KAT5 KBTBD12 KCNF1 KCNIP1 KCNK10 KCNK13 KCNN3 KCNQ1 KCNQ3 KCNT1 KCNU1 KCTD5 KDM4B KIAA1549 KIAA1671 KIF13B KIF17 KIF26A KIF5C KLC2 KLF13 KLF7 KLHDC7A KLHL22 KLHL29 KLHL30 KMT2C KREMEN1 KSR2 LAMA5 LAMB2 LAMC3 LARS2 LAT2 LATS2 LCMT1 LCN10 LCN8 LENG1 LGALS3BP LGI3 LHPP LHX3 LIF LIG3 LILRA4 LIMD1 LIPK LLGL1 LLGL2 LMAN1L LPCAT2 LPIN1 LPIN2 LRP5 LRRC27 LRRC47 LRRC74B LRRK1 LTF LTO1 LY6G6C LZTR1 LZTS2 MACROD1 MAD1L1 MAF MAMDC4 MAN2A2 MAP1B MAP2K6 MAP3K14 MAP3K4 MAPK1 MAPK4 MAPK8IP1 MAPT MARK2 MCL1 ME1 MED15 MEGF11 METTL13 MGAT4C MGAT5B MGLL MICAL2 MKI67 MLYCD MMD2 MMP11 MOCOS MPHOSPH8 MPP3 MPZL2 MRGPRG MROH2A MROH7 MRPL21 MRPL46 MRPS25 MTA3 MTMR7 MTSS1 MUC1 MX1 MYBL2 MYH14 MYL10 MYMK MYO16 MYO18B MYO19 MYO5B MYO9B NADSYN1 NALCN NALF1 NBAS NCAPD3 NCOR2 NDRG1 NDRG4 NDUFA12 NDUFAF6 NELFB NEU1 NEU2 NEURL1 NF2 NFASC NFIC NFIX NFKBIL1 NGEF NHERF1 NIBAN2 NKAIN3 NKD1 NKX1-1 NLRP8 NOS1AP NOXA1 NPBWR2 NPEPL1 NR5A2 NRDE2 NRXN2 NSG2 NTM NTRK3 NUBPL NUP210 OAT OGDHL ONECUT2 OR4K15 ORAI3 OSBP2 OSBPL2 OSBPL5 OSGIN1 OSM PACRG PACS1 PACS2 PADI2 PADI3 PADI6 PAEP PALD1 PARVB PASK PAXIP1 PCBP3 PCSK5 PCTP PDCD1 PDE10A PDE4DIP PDE8A PDPK1 PEAK3 PEPD PER2 PFKP PGLYRP3 PGM3 PGS1 PHF21B PHLDA3 PIGQ PIGR PIK3C2B PIK3R5 PITX2 PKN1 PLA2G2F PLCD3 PLCH2 PLCL2 PLEC PLEKHA6 PLK1 PLPBP PLXNA2 PLXNA4 PNLDC1 POLA2 POP1 POU6F2 PPARGC1B PPFIA1 PPIL2 PPM1F PPP1R12B PPP1R12C PPP1R13B PPP1R18 PPP2R5C PRAP1 PRDM15 PRDM5 PREX1 PRG3 PRKAR1B PRKCA PRKCZ PRKD1 PRKDC PRM1 PRP4K PRRC2B PRSS27 PSAP PSD3 PSMC1 PSMG3 PSMG4 PTDSS2 PTK6 PTOV1 PTPN21 PTPRE PTPRN2 PUS1 PWWP2B PXDC1 PXDN PXN QPRT QRICH2 RAB11FIP1 RAB11FIP3 RAB3IL1 RAB7A RAB7B RAD50 RADIL RAET1G RALGAPA2 RALGPS1 RAP1GAP RAPGEF1 RAPGEF4 RARB RASGEF1A RASGRF1 RASIP1 RASSF5 RBFOX2 RBFOX3 RBM19 RBP3 REXO4 RFFL RGCC RGS16 RHBDD3 RHBDF1 RHBDL3 RHCG RHOT2 RING1 RIPOR3 RNASET2 RNF115 RNF157 RNF207 RNF212B RNF217 RPS6KA2 RPTOR RPUSD1 RREB1 RSPH14 RSPO1 RTN4R RTN4RL2 RUNX1 RUNX3 RXRA SACK1A SARM1 SARS2 SBK2 SCARB1 SCARF2 SCN4B SCN5A SCNN1B SCUBE1 SCUBE3 SDHB SDK1 SDK2 SEC16B SEC23B SEPTIN5 SEPTIN9 SERPINB1 SERPINB4 SERPINE3 SERPING1 SF3A1 SFMBT2 SFRP1 SGMS2 SH3BP5 SH3GL3 SH3TC1 SHANK2 SHH SHISAL1 SHROOM3 SIL1 SIN3B SIPA1L2 SLA2 SLC15A3 SLC22A11 SLC22A23 SLC24A4 SLC25A1 SLC25A15 SLC25A29 SLC29A4 SLC2A10 SLC2A11 SLC35F3 SLC37A1 SLC37A2 SLC38A12 SLC38A8 SLC39A11 SLC41A3 SLC45A4 SLC4A4 SLC6A11 SLC6A19 SLC6A3 SLC6A6 SLC9A1 SLC9D1 SMAD6 SMARCAL1 SMARCB1 SMIM11 SMOC2 SMTN SMYD2 SNRNP200 SNRPD3 SNX29 SORCS2 SORCS3 SORL1 SOX8 SPACA3 SPATC1L SPECC1L SPEG SPIDR SPOCK1 SPTAN1 SPTBN1 SRC SRGAP2 SRM SRPK3 SSH1 SSR1 SSTR5 ST14 ST3GAL1 STEAP3 STK11IP STK24 STK32C STMN4 STRADB STUM STX8 STXBP4 SUMF2 SVIL SYNE3 SYNJ1 SYNJ2 SYT8 SYTL2 SYTL3 TAFA5 TAMM41 TAS2R38 TASP1 TBC1D22A TBC1D24 TBC1D4 TBCD TBXAS1 TCF4 TCHP TDRD9 TECPR2 TEDC1 TEKT5 TENM4 TERT TFIP11 TGFBR2 THRB TIAM1 TICAM1 TLE2 TMEM125 TMEM250 TMEM43 TMEM61 TMEM63C TMEM80 TMEM94 TMEM98 TNF TNFRSF11A TNK2 TNNT2 TNRC18 TNS3 TNS4 TOMM40 TOP3B TOR1A TPCN1 TPK1 TPO TPRA1 TPST2 TRAM2 TRAP1 TRAPPC9 TRIM15 TRIM2 TRIM29 TRIM62 TRIM9 TRIO TRMU TRPV4 TSHZ1 TSHZ2 TSPAN11 TSPAN15 TSPAN18 TSPEAR TTC7B TTC8 TTLL1 TTLL2 TTLL5 TTYH2 TUBB1 TXNRD2 TXNRD3 UAP1L1 UBE2E2 UBE2F UBE2G2 UBE2L3 UBL4B UBR4 UFD1 UHRF1 ULK1 UNC45A UNC5A URB1 UROC1 USH1G USP20 USP30 USP36 USP48 VAV2 VGLL4 VIPR1 VPS18 VWA8 WASF2 WDFY4 WDR11 WDR27 WDR5 WFDC3 WFS1 WIPF2 WIPI1 WIPI2 WNT1 WNT4 WNT7A WNT9B WRNIP1 WWC1 WWOX ZBTB7C ZC3H12B ZDHHC8 ZFHX3 ZFHX4 ZFR2 ZGPAT ZMAT4 ZNF3 ZNF32 ZNF385C ZNF70 ZNF74 ZNRF3 ZXDC ZZEF1
Column: 12864_2022_8614_MOESM2_ESM.xls-DMCs-Unnamed_54
Caption: fertility groups was conducted using methylKit with commonly used thresholds (DNA methylation difference ≥ **2**)  Additional file 2

Genes (41): ABTB1 ALPK2 ARHGEF10 ARSG ATP11A BCR CAST EEFSEC EPS15L1 GPR146 HID1 HMGXB4 KCNIP1 PADI2 PDCD1 PLCD3 PLXNA4 PSMG4 PWWP2B RAD50 RARB RXRA SFRP1 SLC6A3 SMARCB1 SORCS3 SSH1 SSR1 STXBP4 TBC1D24 TICAM1 TNNT2 TRAPPC9 TRIM2 TSPEAR UBE2E2 UNC5A URB1 ZDHHC8 ZFHX3 ZFHX4
Column: 12864_2022_8614_MOESM2_ESM.xls-DMRs-Unnamed_15
Caption: fertility groups was conducted using methylKit with commonly used thresholds (DNA methylation difference ≥ **2**)  Additional file 2

Genes (308): ABCA4 ABCA9 ACACB ACOX3 ADAM17 ADAMTS9 ADARB1 ADCY3 ADGRA1 ADGRB3 ADORA2A AFAP1 AGMO AGPAT3 AKAP13 ALDH1L1 ALK ALPK2 ANKRD10 ANKRD9 APBA2 ARSG ASB2 ASPG ATP11A ATP9A AXIN1 B3GLCT BAK1 BCR BSND CABIN1 CACNG8 CALY CAPN15 CARD11 CAST CBR4 CBS CCDC171 CCDC85C CCDC88C CDC45 CDK18 CDYL CELF4 CELSR1 CERK CHAF1B CHAT CHST15 CLDN5 CLSTN2 CMIP CNNM2 COL26A1 COL2A1 COL6A2 CRACDL CRIM1 CRIP1 CSGALNACT1 CTIF CUL4A CUX2 DAB2IP DAGLA DENND1B DEPDC5 DGCR2 DHCR7 DHX37 DHX8 DIP2A DISC1 DNAH1 DNAH17 DOP1B DOT1L DPP6 DYNC1I1 EDF1 EEFSEC EML1 EP300 FAM222A FAM53B FANK1 FARS2 FBLN2 FBXO15 FBXW8 FGFR3 FOCAD FOXK1 FOXQ1 FRMD4B FTCD GAL GBGT1 GID4 GMDS GMEB2 GNA11 GNA12 GNB1L GPR158 GPR31 GPRC5C GRAMD1B GRAMD4 GRIA3 GRID1 GRIN2B GRIP2 GSE1 GTF2IRD1 H1-10 HCRTR1 HDAC4 HID1 HIVEP3 HMX1 IAH1 IGF1R IGF2R IGSF21 IKBKE IL22RA1 IL4R INTS8 IQCE IQSEC1 IQSEC3 IRF8 ITGAE ITGB2 ITGB5 KAT2B KCNK13 KCNQ1 KIAA1549 KIAA1671 KSR2 LAMC3 LAT2 LGI3 LHPP LIF LIMD1 LIPK LLGL1 LLGL2 LRRC27 LTF LZTR1 LZTS2 MAMDC4 MAP1B MAP2K6 MAP3K14 MAPK1 MAPK8IP1 MAPT MED15 MGAT5B MGLL MOCOS MPP3 MUC1 MX1 MYO16 MYO19 NADSYN1 NALF1 NDRG4 NEU1 NF2 NGEF NKD1 NOXA1 NPBWR2 NRDE2 NRXN2 NTRK3 NUBPL NUP210 OAT OSBPL5 OSGIN1 PACRG PACS2 PADI3 PDE4DIP PDPK1 PEAK3 PGLYRP3 PHF21B PIGR PIK3R5 PLCH2 PLCL2 POLA2 POU6F2 PPP1R12C PPP2R5C PREX1 PRG3 PRKAR1B PRKD1 PSAP PSMC1 PSMG4 PTK6 PTPRE PTPRN2 PUS1 PWWP2B PXDC1 RAB3IL1 RAB7A RAD50 RADIL RALGPS1 RAPGEF4 RASGRF1 RBFOX3 RBM19 RGCC RHBDD3 RHOT2 RNF207 RNF217 RPS6KA2 RPTOR RTN4RL2 RUNX3 RXRA SBK2 SCN5A SCNN1B SDK1 SDK2 SEC23B SEPTIN5 SEPTIN9 SERPINB4 SERPINE3 SFRP1 SHANK2 SLC24A4 SLC25A1 SLC25A15 SLC37A1 SLC38A12 SLC6A6 SMYD2 SNX29 SPATC1L SPECC1L SRGAP2 SRM SSR1 STK24 STK32C STRADB STX8 STXBP4 SYNE3 SYNJ1 TBC1D22A TBC1D24 TBXAS1 TDRD9 TERT TIAM1 TLE2 TMEM61 TMEM94 TMEM98 TNNT2 TNS4 TOP3B TPK1 TRIM2 TRIM9 TRIO TRMU TTC7B TXNRD2 UBE2E2 UBE2L3 UBR4 UHRF1 UNC5A URB1 USH1G USP36 VWA8 WASF2 WDR11 WFS1 WIPI2 WWOX ZFR2 ZNF74 ZNRF3 ZXDC
Column: 12864_2022_8614_MOESM3_ESM.xls-DMCs-Unnamed_54
Caption: file 2: Table S1. Spearman rank correlation test revealed a positive correlation (r = 0.5**3**)  Additional file 3

Genes (7): ARSG ATP11A BCR PSMG4 RXRA SFRP1 STXBP4
Column: 12864_2022_8614_MOESM3_ESM.xls-DMRs-Unnamed_15
Caption: file 2: Table S1. Spearman rank correlation test revealed a positive correlation (r = 0.5**3**)  Additional file 3

Paper: PMC9118845
